Gene lists read by software from the paper's tables and supplementary files (Rummagene). Names were converted to human gene symbols, whatever the organism studied; row order is not kept.

Genes (13): IL22, CCL2, IL27, IL17F, IL17A, CXCL13, IL6, IL10, CXCL9, CXCL12, CSF2, CCL19, CXCL10
Column: microorganisms-07-00514.nxml--Cytokine_Chemokine

Paper: PMC6920956
